Paper: PMC9393965
Gene lists read by software from the paper's tables and supplementary files (Rummagene). Names were converted to human gene symbols, whatever the organism studied; row order is not kept.

Column: BMRI2022-2516653.nxml--Ensembl_ID; BMRI2022-2516653.nxml--Gene_symbol
Caption: five features are included in all three subsets. Their corresponding genes are listed in **Table 2**  Five genes identified by the IFS method on all feature lists generated by three feature ranking algorithmsPIF1CDK1UBE2CFAM111BH4C3
Genes (5): CDK1, FAM111B, H4C3, PIF1, UBE2C
